Source: Rummagene, which extracts columns of genes from supplementary tables. Genes are given as human symbols even where the study used another organism, and not in the table's order.

Genes (73): ABCG5 AGA ANXA13 ARRDC3 ATF3 BHLHE41 C11orf96 CCL20 CD274 CDH16 CH25H CLDN2 CLGN CMPK2 CPA4 CXCL10 CXCL11 CXCL2 CXCL9 DDX60L EGR1 EGR2 EPSTI1 FGFBP1 GBP1 GBP4 GBP5 GGT6 HABP2 HOGA1 IDH3G IDO1 IFI44L IFIT1 IFIT2 IFIT3 IFITM1 IFNB1 IFNL1 IFNL2 IFNL3 IL1A KCNK2 KRT4 LGALS9 LRRC26 LTB MUTYH MX1 MX2 NFKBIA NPBWR1 NR4A3 NYNRIN OAS2 OAS3 OLFML2A PDE4B POSTN PPP1R15A PSG5 RAB26 RSAD2 SCGN SELE SSTR5 TMT1A TNF TNFAIP3 TRANK1 TRIM22 XAF1 ZNF488
Column: mmc1.xlsx-Supplement_Table_3-Supplement_Table_3_All_DEGs_were_identified_by_RRA_analysis_of_three_microarray_sub_datasets
Caption: Supplementary material

Genes (313): AAGAB ABAT ABCB1 ABCC1 ABCC3 ABCG2 ACHE ADCY2 ADIPOQ ADIPOR1 ADIPOR2 ADRA1A ADRA1B ADRA1D ADRA2A ADRA2B ADRA2C ADRB1 ADRB2 AGTR1 AHR AHSA1 AKR1B1 AKR1C1 AKT1 ALOX12 ALOX5 AOC3 APAF1 APOA1 APOB APOD APP AR ATP5F1B B4GALT4 BAK1 BAP1 BARD1 BAX BBC3 BCAM BCHE BCL2 BCL2A1 BCL2L1 BCL2L11 BIRC3 BIRC5 BRCA1 BRCA2 BSG C3 C5 CA2 CASP3 CASP7 CASP9 CAV1 CCL11 CCL3 CCNA2 CCNB1 CCND1 CCND2 CCND3 CCNE1 CCNE2 CCR2 CCR3 CD163 CD247 CD28 CD320 CD40LG CD5L CD80 CD86 CDC42 CDKN1A CES1 CFLAR CHEK1 CHRM1 CHRM2 CHRM3 CHRNA2 CHRNA7 COL2A1 CPT1A CREB1 CREBZF CRP CTNNB1 CTRB1 CTSD CXCL8 CYCS CYP1A1 CYP1B1 CYP21A2 CYP2C9 CYP3A4 DDIT3 DIO1 DPP4 DRD1 DUOX2 ECE1 EDN3 EGFR EGLN1 EIF2S1 EIF6 EP300 EPHB2 ERBB2 ESR1 ESR2 F10 F11R F2 F3 F7 FASN FCER2 FN1 FOS FOSL1 FOSL2 FOXO1 FTMT GABBR1 GADD45A GCH1 GH1 GHR GJA1 GLIPR2 GOT1 GOT2 GRIA1 GRIA2 GSK3B GSR GUSB HAS2 HEY1 HGF HIF1A HMGCR HMOX1 HSD3B1 HSD3B2 HSP90AA1 ICAM1 IDO1 IFNG IGF1R IGF2 IKBKB IL10 IL17B IL1A IL1B IL2 IL4 IL5 IL6 INS INSR IRS1 ITGA2B ITGB1 ITGB2 JAK1 JAK2 JUN KCNH2 KDR KLF10 LDLR LGSN LRP1 LTA4H LYZ MAOA MAOB MAPK1 MAPK14 MAPK3 MAPK8 MCL1 MDM2 ME2 MET MGAM MMP1 MMP2 MMP9 MPO MT-ND6 MT2A MTOR MTTP MYC NCF1 NCOA1 NCOA2 NFATC1 NFATC3 NFE2L2 NFKB1 NFKBIA NOS2 NOS3 NOX5 NPEPPS NQO1 NR1H3 NR3C1 NR3C2 NTRK1 NUF2 NXT1 ODC1 P4HB PAPPA PCNA PDE3A PECAM1 PKIA PLA2G4A PLAT PLAU PLB1 PLG PMAIP1 PON1 PPARA PPARG PPARGC1B PRKACA PRKAG2 PRKCA PRKCB PRKCD PRKCG PRKD1 PRSS1 PRSS3 PTGES PTGS1 PTGS2 PTPN1 PYGM PYGO1 RAD51 RAF1 RASGRF2 RB1 RBM45 RELA RHOA RPS6 RUNX1T1 RXRA SCN5A SELE SLC2A1 SLC2A4 SLC6A2 SLC6A3 SLC6A4 SNCA SOAT1 SOAT2 SOD1 SOD2 SPARC SPDEF SREBF1 STAT1 STAT3 TAT TBXA2R TBXAS1 TDRD7 TEP1 TERF1 TERT TFF1 TGFA TGFB1I1 TIAM2 TIMP1 TIMP3 TNFRSF10A TNFRSF10B TNFSF10 TNFSF15 TOP1 TOP2A TP63 TPI1 TPO TRAF2 TRPM2 TYR TYRP1 UGT1A1 VCAM1 XRCC6
Column: mmc1.xlsx-Supplement_Table_4-Supplement_Table_4_A_total_of_70_compounds_were_identified_in_the_TCMSP_database
Caption: Supplementary material

Genes (66): ACHE ADRA1B ADRB2 AGTR1 AKT1 AOC3 BBC3 BCAM BCL2A1 BIRC3 BRCA2 BSG CASP7 CCND2 CD163 CD80 CD86 CDKN1A CES1 CFLAR COL2A1 CTNNB1 CTSD CYP1A1 CYP1B1 DDIT3 DUOX2 ERBB2 FOS FOSL1 GADD45A GCH1 ICAM1 IDO1 IL1A IL1B IL6 JAK2 JUN KLF10 LRP1 MCL1 MDM2 ME2 MGAM MT2A MYC NFKB1 NFKBIA P4HB PECAM1 PLAT PMAIP1 PRKCB PTGS2 RXRA SELE SLC2A1 SOD1 SOD2 SREBF1 STAT1 TBXAS1 TIAM2 TNFSF10 VCAM1
Column: mmc1.xlsx-Supplement_Table_5-Supplement_Table_5_54_components_in_the_interaction_network
Caption: Supplementary material

Paper: PMC9618446
